Paper: PMC8786830
Source: Rummagene, which extracts columns of genes from supplementary tables. Genes are given as human symbols even where the study used another organism, and not in the table's order.

Column: 41598_2022_5152_MOESM1_ESM.xlsx-Proteomics_buffycoat-Unnamed_1
Caption: be observed in the adj.p.val column for each differential expression summary table (Supplementary Tables **S1**)  Supplementary Information
Genes (363): ABCB6 ABHD5 ACTR10 ACTR2 ACYP2 ADCY6 ADD2 AGO1 AGO2 AGPAT1 AHCYL1 AHSG AHSP AIMP1 AK1 AKAP7 ALAD ALDH1A1 AMBP ANK1 ANXA3 AP1S1 APAF1 APEH APOA2 APOBEC3F APOH AQP1 ARG1 ARHGAP21 ARPC5L ASAH1 ATF1 ATP2B4 ATP5ME ATP6V0D1 ATXN3 AZU1 BASP1 BLOC1S5 BLVRB BOLA2 BPGM BPI BPNT1 BSDC1 BST1 BTD C1orf174 C5 C9orf40 CA1 CA2 CA3 CAD CAMP CARHSP1 CAT CCNDBP1 CCS CD177 CD226 CD38 CD5L CD63 CENPE CEP135 CEP41 CEP85 CETN2 CMTM3 CNDP2 COG1 COMMD2 COPZ1 CPPED1 CPSF3 CRIP1 CRISP3 CTH CTPS2 CTSG CUL4A CYB5A CYB5B CYTH2 DCTD DCUN1D1 DDI2 DEFA1 DEFA3 DEGS1 DGKZ DHX57 DNTTIP1 DSP DYRK3 EIF1 EIF2B2 EIF3B EIF4A3 EIF4E ELANE ELOC EPB41 EPB42 EPX ETF1 EVI2B F2 FAM177A1 FBLN1 FERMT2 FKBP2 GATAD2A GBA2 GCA GCDH GCLC GCLM GCOM1 GEMIN6 GET1 GFUS GHDC GIMAP5 GIPC1 GLRX GLTP GLYR1 GMFG GNL1 GOLPH3L GOT1 GUK1 GYG1 GYPC GZMH H2AC8 H2AZ1 H2BC13 H2BC26 H3-3A H3C14 HAGH HBA1 HBB HBD HBE1 HBG1 HBG2 HBM HEBP1 HMBS HPX HSD17B12 HYPK ICE1 IGBP1 IGFBP2 IK INPP5K ITCH ITGA2 ITGAM JAK1 JCHAIN KIAA1143 KIF11 LBP LCN2 LGALS3 LGALS3BP LILRA3 LNPEP LPP LSM4 LXN LYRM9 MAN2B1 MAP10 MAP1S MAP4K2 MAPK9 MBOAT2 METTL3 MMP8 MMP9 MPG MPO MPV17 MT-CO2 MTFR1L MTIF2 MTMR6 MVD MYH10 MYL4 N4BP1 NCOA7 NDUFB9 NOMO2 NQO2 NYNRIN OAS3 PADI4 PALM2AKAP2 PAWR PC PDHB PFKM PGLYRP1 PGM2L1 PHPT1 PIBF1 PIP4K2C PITHD1 PKLR PKN1 PLA2G4D PLCB3 PLP2 PLS3 PLSCR3 PNP PNPO POGLUT1 POLD1 POLR2B PPA2 PPIL4 PPP1R8 PPP4C PPP6R2 PRDX2 PRDX6 PRPF38B PRPS1 PRRC1 PRTN3 PSMB6 PSMD4 PSME3 PSMF1 PTK2B QDPR QSOX1 RABGAP1 RABL6 RAC1 RAD21 RAD23A RANBP1 RAPSN REPS1 RETN REXO2 RIOK3 RIPOR2 RMDN3 RNASE2 RNASE3 RNASEH2A RNF113A RNF114 RNF123 RNF144A RPIA RPL10A RPL14 RPL19 RPL36 RPL8 RPS15 RPUSD2 RTN4 S100A12 S100A6 S100A8 S100A9 S100P SDF4 SELENBP1 SERPINA1 SERPINB1 SERPINB2 SERPINB6 SERPINB8 SERPINB9 SF3B4 SHFL SIAE SIKE1 SIRT2 SKP1 SLC2A1 SLC35A5 SLC4A1 SLCO3A1 SMAD2 SMARCA2 SNCA SNTB1 SOD1 SP110 SPAST SQOR SRM SSR3 ST13 STAB1 STRN4 STX3 SUCLA2 SUPT6H TBC1D20 TCEAL4 TCL1A TCN1 TECPR1 TERF2IP TEX264 TGM2 THTPA TIPE2 TLN2 TMED8 TMEM123 TMEM165 TMEM63A TMOD1 TMSB10 TMT1A TRA2A TRA2B TRIP11 TSFM TTR TUBA4A TUBA8 UBAC1 UBE2D1 UBN2 UPP1 UQCRFS1 UROD UROS USP15 USP39 VPS26A VPS4A VPS53 WARS1 WASHC2A WASHC2C WBP2 WDR44 WRN XK XPO6 XPO7 YBX3 YOD1

Column: 41598_2022_5152_MOESM1_ESM.xlsx-Proteomics_plasma-Unnamed_3
Caption: be observed in the adj.p.val column for each differential expression summary table (Supplementary Tables **S1**)  Supplementary Information
Genes (16): ALAD APEH BPGM CA1 CA2 CAT FBN1 HBB HBD PARK7 PRDX1 PRDX2 PSMA1 PSMA7 S100A6 SOD1

Column: 41598_2022_5152_MOESM1_ESM.xlsx-Proteomics_Serum-Unnamed_3
Caption: be observed in the adj.p.val column for each differential expression summary table (Supplementary Tables **S1**)  Supplementary Information
Genes (10): CA1 CA2 CAT HBB HBD PRDX2 S100A6 SOD1 TDRD9 TPI1
